Paper: PMC7681197
Gene lists read by software from the paper's tables and supplementary files (Rummagene). Names were converted to human gene symbols, whatever the organism studied; row order is not kept.

Column: ol-21-01-12283.nxml--Gene_list
Caption: results demonstrated that THBS1 expression was positively correlated with most Treg signatures (Fig. 6B; **Table II**)  Correlation between thrombospondin-1 and regulatory T cell signatures in The Cancer Genome Atlas-glioblastoma databaseTNFRSF1BS100A4IL2RBEPSTI1GBP5S100A10SLAMF1GBP2IL2RALGALS1CCR5TRIB1LGALS3SDC4TP53INP1TFRCPTTG1TRAF1NINJ2SHMT2
Genes (20): IL2RA, TRIB1, SLAMF1, PTTG1, S100A4, S100A10, NINJ2, TFRC, EPSTI1, GBP5, TNFRSF1B, IL2RB, TP53INP1, LGALS3, SHMT2, GBP2, CCR5, LGALS1, SDC4, TRAF1
